Paper: PMC9122932 (part 6 of 23)
Gene lists read by software from the paper's tables and supplementary files (Rummagene). Names were converted to human gene symbols, whatever the organism studied; row order is not kept.

Column: 41598_2022_12610_MOESM2_ESM.xlsx-Supplementary_Table_S9-Unnamed_286
Caption: of patients in the BKT cohort are shown in Table 1 and Supplementary Table **S1**  Supplementary Tables
Genes (18): TTK, NKX3-1, CCNH, ERCC2, TTL, CD4, EGR1, HAS2, JAK2, SIN3A, PCM1, CDC73, RRP8, BRCA2, PTEN, INSM1, PSMB10, ROCK2

Column: 41598_2022_12610_MOESM2_ESM.xlsx-Supplementary_Table_S9-Unnamed_287
Caption: of patients in the BKT cohort are shown in Table 1 and Supplementary Table **S1**  Supplementary Tables
Genes (17): INSR, SEPTIN10, PCNA, AHR, WEE1, MCPH1, KIF23, TM4SF5, MSH2, EREG, SSTR5, ZNF385A, JARID2, CNOT2, PSMC1, SIRT1, CD6

Column: 41598_2022_12610_MOESM2_ESM.xlsx-Supplementary_Table_S9-Unnamed_288
Caption: of patients in the BKT cohort are shown in Table 1 and Supplementary Table **S1**  Supplementary Tables
Genes (18): ACVR1B, ADAMTS1, MUC1, CCNYL1, E2F8, JUN, STAT5B, DLG5, AKT1, KCNA5, EGR3, PSMC2, CNOT3, XRCC3, RYBP, DYNC1LI1, SYF2, HCK

Column: 41598_2022_12610_MOESM2_ESM.xlsx-Supplementary_Table_S9-Unnamed_289
Caption: of patients in the BKT cohort are shown in Table 1 and Supplementary Table **S1**  Supplementary Tables
Genes (18): VPS4B, NBN, PCGF2, EGR4, KANK2, FZD3, TARDBP, PPP1R1C, TOPAZ1, ERCC3, CNOT4, MRNIP, KARS1, LATS1, HCLS1, CD19, AURKA, PSMC3

Column: 41598_2022_12610_MOESM2_ESM.xlsx-Supplementary_Table_S9-Unnamed_290
Caption: of patients in the BKT cohort are shown in Table 1 and Supplementary Table **S1**  Supplementary Tables
Genes (18): KIF11, AURKC, HDAC1, SGO2, ZNF207, CBX5, KCNK2, CNOT9, FBXO31, NOTCH1, ATM, PSMC4, SH2B1, MACROH2A1, ERCC4, PCNT, ARID2, MS4A1

Column: 41598_2022_12610_MOESM2_ESM.xlsx-Supplementary_Table_S9-Unnamed_291
Caption: of patients in the BKT cohort are shown in Table 1 and Supplementary Table **S1**  Supplementary Tables
Genes (18): KIF20B, PSMC5, HDAC2, NEK11, AKT2, DRG1, NLRC3, SGO1, CHMP2B, BRD4, KIF25, BTG2, KISS1, CD22, CCNE2, NOTCH2, SVIL, TFDP3

Column: 41598_2022_12610_MOESM2_ESM.xlsx-Supplementary_Table_S9-Unnamed_292
Caption: of patients in the BKT cohort are shown in Table 1 and Supplementary Table **S1**  Supplementary Tables
Genes (18): NCKAP1L, PES1, PSMC6, RHOA, BTC, NPM1, ARG1, DACT1, EIF5A, CD28, ROPN1B, JADE1, SLFN11, HINFP, NEK2, ZNF655, ERN1, ESPL1

Column: 41598_2022_12610_MOESM2_ESM.xlsx-Supplementary_Table_S9-Unnamed_293
Caption: of patients in the BKT cohort are shown in Table 1 and Supplementary Table **S1**  Supplementary Tables
Genes (18): AIF1, ESRRB, NEUROG1, ADAM17, KLF4, FZR1, NEK10, BRCC3, SOX8, DLGAP5, MUS81, NPPC, ARG2, L3MBTL1, CD80, GPR15LG, PCBP4, ZFYVE26

Column: 41598_2022_12610_MOESM2_ESM.xlsx-Supplementary_Table_S9-Unnamed_294
Caption: of patients in the BKT cohort are shown in Table 1 and Supplementary Table **S1**  Supplementary Tables
Genes (18): SPICE1, KRT4, HMGN5, PSMD1, SUZ12, CDK5RAP3, NPR2, TAL1, CELA1, EVI2B, CD86, NANOGP8, TUBB8B, CDK1, CNOT8, CD209, TAOK3, NFE2L1

Column: 41598_2022_12610_MOESM2_ESM.xlsx-Supplementary_Table_S9-Unnamed_295
Caption: of patients in the BKT cohort are shown in Table 1 and Supplementary Table **S1**  Supplementary Tables
Genes (17): EZH2, TNFSF8, CDC6, PSMD2, DAB2IP, SCRIB, INCA1, CDC73, NKX3-1, CRLF3, NRG1, HMGA2, ADAMTS1, TBX3, ANKRD17, ELANE, NUPR2

Column: 41598_2022_12610_MOESM2_ESM.xlsx-Supplementary_Table_S9-Unnamed_296
Caption: of patients in the BKT cohort are shown in Table 1 and Supplementary Table **S1**  Supplementary Tables
Genes (17): NUGGC, E2F8, CDK1, MAPK8IP1, HIF1A, KIF14, PSMD3, CNOT2, PPME1, CADM4, FANCA, CDT1, SLC38A9, CDK20, GIGYF2, NUPR2, WEE2

Column: 41598_2022_12610_MOESM2_ESM.xlsx-Supplementary_Table_S9-Unnamed_297
Caption: of patients in the BKT cohort are shown in Table 1 and Supplementary Table **S1**  Supplementary Tables
Genes (18): PSMD4, CDC25A, GTPBP4, FEZF1, ELN, ORC1, SEPTIN7, NAA10, ANAPC5, DYNLT3, CD38, LIF, FANCD2, CNOT3, CEP120, HLA-DMB, POLDIP2, FBXO31

Column: 41598_2022_12610_MOESM2_ESM.xlsx-Supplementary_Table_S9-Unnamed_298
Caption: of patients in the BKT cohort are shown in Table 1 and Supplementary Table **S1**  Supplementary Tables
Genes (19): LGALS9, ANAPC7, CNOT4, GAS1, FAP, RPTOR, CDC6, HLA-DPA1, CCNDBP1, GFI1B, LRP5, TERT, EHMT1, OVOL1, PSMD5, CYLD, CDC25B, CD40, EMD

Column: 41598_2022_12610_MOESM2_ESM.xlsx-Supplementary_Table_S9-Unnamed_299
Caption: of patients in the BKT cohort are shown in Table 1 and Supplementary Table **S1**  Supplementary Tables
Genes (17): GMNN, NUMA1, IFT80, NUP62, LIF, JADE1, PSMD7, CYP1A1, CDC25C, STOX1, LCMT1, FLCN, TFAP4, HLA-DPB1, KIF14, CASP2, CD40LG

Column: 41598_2022_12610_MOESM2_ESM.xlsx-Supplementary_Table_S9-Unnamed_300
Caption: of patients in the BKT cohort are shown in Table 1 and Supplementary Table **S1**  Supplementary Tables
Genes (18): PHC3, WEE2, TRIAP1, WDR48, LMNA, CDC25A, CDC42, PPP1R15A, TFDP1, CD70, CDCA2, FBXL3, RPS27L, MAD1L1, CCNY, PSMD8, HLA-E, EMP2

Column: 41598_2022_12610_MOESM2_ESM.xlsx-Supplementary_Table_S9-Unnamed_301
Caption: of patients in the BKT cohort are shown in Table 1 and Supplementary Table **S1**  Supplementary Tables
Genes (16): USP44, ODF2, MLXIPL, ESCO2, SPDYA, CD74, LTA, GTSE1, HLX, PSMD9, DDIAS, CDK5RAP3, ZBTB7C, TFDP2, JCAD, CDC25C

Column: 41598_2022_12610_MOESM2_ESM.xlsx-Supplementary_Table_S9-Unnamed_302
Caption: of patients in the BKT cohort are shown in Table 1 and Supplementary Table **S1**  Supplementary Tables
Genes (17): DTL, PSMD10, PTN, CDC34, HMGB1, ORC1, PCNA, TGFA, LYN, HEPACAM, CD79A, MCMDC2, EMX1, EPC1, FBXO5, CNOT6L, BRSK1

Column: 41598_2022_12610_MOESM2_ESM.xlsx-Supplementary_Table_S9-Unnamed_303
Caption: of patients in the BKT cohort are shown in Table 1 and Supplementary Table **S1**  Supplementary Tables
Genes (15): HMGA2, ANAPC11, HMGB2, GJC2, OVOL1, NRK, PTPRK, CUL1, REEP3, TGFB2, CDC26, DYNC1LI1, CD81, LATS2, SHOC1

Column: 41598_2022_12610_MOESM2_ESM.xlsx-Supplementary_Table_S9-Unnamed_304
Caption: of patients in the BKT cohort are shown in Table 1 and Supplementary Table **S1**  Supplementary Tables
Genes (15): PAFAH1B1, ING4, CALR, KLHL22, USP51, PTPRM, TGM1, SIRT7, PSMD11, ALOX15B, HMGCR, EPHA1, FEN1, CD151, AATF

Column: 41598_2022_12610_MOESM2_ESM.xlsx-Supplementary_Table_S9-Unnamed_305
Caption: of patients in the BKT cohort are shown in Table 1 and Supplementary Table **S1**  Supplementary Tables
Genes (14): HMOX1, PSMD12, EPHB1, FES, MTOR, ZFYVE19, PBX1, CYP27B1, MRNIP, CDT1, NR2E1, PTPRN, CKAP2, UIMC1

Column: 41598_2022_12610_MOESM2_ESM.xlsx-Supplementary_Table_S9-Unnamed_306
Caption: of patients in the BKT cohort are shown in Table 1 and Supplementary Table **S1**  Supplementary Tables
Genes (14): HIPK1, CDK14, ABL1, GEM, CHMP1A, DEUP1, TP53, NAA10, PSMD13, CNOT12, RPS27L, BAX, FGF8, NR4A1

Column: 41598_2022_12610_MOESM2_ESM.xlsx-Supplementary_Table_S9-Unnamed_307
Caption: of patients in the BKT cohort are shown in Table 1 and Supplementary Table **S1**  Supplementary Tables
Genes (14): DACH1, PSME1, CDC7, STXBP4, CDC14B, FGF10, HMX2, ABCB1, WAC, EPO, PCM1, GFI1, TP73, PURA

Column: 41598_2022_12610_MOESM2_ESM.xlsx-Supplementary_Table_S9-Unnamed_308
Caption: of patients in the BKT cohort are shown in Table 1 and Supplementary Table **S1**  Supplementary Tables
Genes (14): GJA1, ANKK1, EPS15, MAPK15, HNRNPU, DACT1, DAPK3, PKD1, TPR, PSME2, WFDC1, FZD9, CDC14A, PCNA

Column: 41598_2022_12610_MOESM2_ESM.xlsx-Supplementary_Table_S9-Unnamed_309
Caption: of patients in the BKT cohort are shown in Table 1 and Supplementary Table **S1**  Supplementary Tables
Genes (14): PKD2, FGFR1, GFI1B, AKAP8L, FZR1, PEX2, TNKS, PTEN, DYNC1LI1, EPGN, HOXA3, ERBB2, DAZL, OPN1MW2

Column: 41598_2022_12610_MOESM2_ESM.xlsx-Supplementary_Table_S9-Unnamed_310
Caption: of patients in the BKT cohort are shown in Table 1 and Supplementary Table **S1**  Supplementary Tables
Genes (13): EXD1, HOXC10, FHL1, ANKRD31, MRNIP, CASP2, UBE2B, OVOL2, MTBP, ERBB3, PNPT1, PLAGL1, TAOK3

Column: 41598_2022_12610_MOESM2_ESM.xlsx-Supplementary_Table_S9-Unnamed_311
Caption: of patients in the BKT cohort are shown in Table 1 and Supplementary Table **S1**  Supplementary Tables
Genes (13): RIPK1, BRINP1, L3MBTL2, KCNH5, FBXO7, ATF5, CRLF3, HPGD, UBE2E2, PCNT, PLK1, ERBB4, RB1

Column: 41598_2022_12610_MOESM2_ESM.xlsx-Supplementary_Table_S9-Unnamed_312
Caption: of patients in the BKT cohort are shown in Table 1 and Supplementary Table **S1**  Supplementary Tables
Genes (13): WNT5A, CCND1, PLRG1, PRKAG2, CRADD, TUBG2, CHMP1A, HPN, SASS6, EREG, NIPBL, MAD1L1, PHLDA1

Column: 41598_2022_12610_MOESM2_ESM.xlsx-Supplementary_Table_S9-Unnamed_313
Caption: of patients in the BKT cohort are shown in Table 1 and Supplementary Table **S1**  Supplementary Tables
Genes (13): WNT10B, AKT1, PML, REG1A, NAE1, HORMAD1, SDE2, VASH1, HRAS, NUSAP1, LCMT1, VPS4A, POC1A

Column: 41598_2022_12610_MOESM2_ESM.xlsx-Supplementary_Table_S9-Unnamed_314
Caption: of patients in the BKT cohort are shown in Table 1 and Supplementary Table **S1**  Supplementary Tables
Genes (13): UXT, TUBGCP4, DCTN1, CCNB1, TRIAP1, INTS7, XRCC3, CEP164, POLE3, DACT1, BCL2L2, AKT2, PRMT1

Column: 41598_2022_12610_MOESM2_ESM.xlsx-Supplementary_Table_S9-Unnamed_315
Caption: of patients in the BKT cohort are shown in Table 1 and Supplementary Table **S1**  Supplementary Tables
Genes (13): USP44, GTSE1, CNOT10, SAV1, ZNF16, POLA1, HFM1, FZR1, CHMP2A, TICRR, HES1, ERN1, MAPRE1

Column: 41598_2022_12610_MOESM2_ESM.xlsx-Supplementary_Table_S9-Unnamed_316
Caption: of patients in the BKT cohort are shown in Table 1 and Supplementary Table **S1**  Supplementary Tables
Genes (13): ANAPC15, HSF1, TAOK3, UBE2S, GADD45GIP1, POLE, PCGF6, ZBTB17, DDB1, MAPRE3, ROBO1, DTL, ESR1

Column: 41598_2022_12610_MOESM2_ESM.xlsx-Supplementary_Table_S9-Unnamed_317
Caption: of patients in the BKT cohort are shown in Table 1 and Supplementary Table **S1**  Supplementary Tables
Genes (13): ANGEL2, WBP2NL, CDK5RAP1, AHCTF1, EML4, ABRAXAS1, ESRRA, SIRT2, RNF112, HSF4, ANAPC5, RPS6KA1, POLE2

Column: 41598_2022_12610_MOESM2_ESM.xlsx-Supplementary_Table_S9-Unnamed_318
Caption: of patients in the BKT cohort are shown in Table 1 and Supplementary Table **S1**  Supplementary Tables
Genes (12): ASPM, BTG2, ETS1, HECA, GADD45A, CNOT9, BIRC5, ANLN, ANAPC7, TPX2, GML, BRSK1

Column: 41598_2022_12610_MOESM2_ESM.xlsx-Supplementary_Table_S9-Unnamed_319
Caption: of patients in the BKT cohort are shown in Table 1 and Supplementary Table **S1**  Supplementary Tables
Genes (14): RREB1, CUL1, ZNF830, HTR1A, GNAI1, DDIT3, CAB39, DDX39B, INO80, SIN3A, LCMT1, PAXIP1, CNOT6, ETV3

Column: 41598_2022_12610_MOESM2_ESM.xlsx-Supplementary_Table_S9-Unnamed_320
Caption: of patients in the BKT cohort are shown in Table 1 and Supplementary Table **S1**  Supplementary Tables
Genes (14): GOLGA2, TRIAP1, MTA3, DDX3X, KLHL22, HMGN5, CCNJ, HTR1B, NINL, SLFN11, ETV5, ZNF385A, SCN5A, UIMC1

Column: 41598_2022_12610_MOESM2_ESM.xlsx-Supplementary_Table_S9-Unnamed_321
Caption: of patients in the BKT cohort are shown in Table 1 and Supplementary Table **S1**  Supplementary Tables
Genes (14): SYF2, CEP131, DDX11, HECW2, PAGR1, MAP3K20, PAF1, HTR2A, SFN, CHMP5, ZW10, ZFYVE19, CEACAM1, EYA1

Column: 41598_2022_12610_MOESM2_ESM.xlsx-Supplementary_Table_S9-Unnamed_322
Caption: of patients in the BKT cohort are shown in Table 1 and Supplementary Table **S1**  Supplementary Tables
Genes (14): PPAT, HTR2B, KANK2, CCL2, BUB3, CNOT12, EZH2, ZBTB49, PKD1, CEP152, GTSE1, RPTOR, CHAMP1, OR2A4

Column: 41598_2022_12610_MOESM2_ESM.xlsx-Supplementary_Table_S9-Unnamed_323
Caption: of patients in the BKT cohort are shown in Table 1 and Supplementary Table **S1**  Supplementary Tables
Genes (14): PKD2, AURKB, SH2B1, F2, CDC73, FBXL22, TNC, FOXE3, CDC14B, HAUS6, CDC14C, DTL, TAOK1, CCL5

Column: 41598_2022_12610_MOESM2_ESM.xlsx-Supplementary_Table_S9-Unnamed_324
Caption: of patients in the BKT cohort are shown in Table 1 and Supplementary Table **S1**  Supplementary Tables
Genes (14): PTPN6, NDE1, PLAGL1, CNOT1, E2F8, CCL11, PTTG1, MEIOC, THAP5, F2R, CHMP2B, HYAL1, TNKS, ANAPC11

Column: 41598_2022_12610_MOESM2_ESM.xlsx-Supplementary_Table_S9-Unnamed_325
Caption: of patients in the BKT cohort are shown in Table 1 and Supplementary Table **S1**  Supplementary Tables
Genes (14): EED, FAM9A, PLK1, CCL24, F3, CHMP4C, HINFP, FBXL12, MYO16, PDGFB, CSPP1, TMEM119, WDR62, BAX

Column: 41598_2022_12610_MOESM2_ESM.xlsx-Supplementary_Table_S9-Unnamed_326
Caption: of patients in the BKT cohort are shown in Table 1 and Supplementary Table **S1**  Supplementary Tables
Genes (14): RNF167, PDGFRB, CXCL12, ID1, SPDL1, FAM9B, CTDSP1, USP33, FABP3, KIF4B, RIPK1, PRKAG3, KLF4, ATAD5

Column: 41598_2022_12610_MOESM2_ESM.xlsx-Supplementary_Table_S9-Unnamed_327
Caption: of patients in the BKT cohort are shown in Table 1 and Supplementary Table **S1**  Supplementary Tables
Genes (14): PBLD, FAM9C, NSMCE2, CRADD, HECA, HAUS4, PDS5B, PML, ID2, NR4A3, FABP6, RAD17, L3MBTL1, TRIP13

Column: 41598_2022_12610_MOESM2_ESM.xlsx-Supplementary_Table_S9-Unnamed_328
Caption: of patients in the BKT cohort are shown in Table 1 and Supplementary Table **S1**  Supplementary Tables
Genes (15): ID4, ETAA1, DBF4B, TIPIN, SENP6, CNOT8, TMEM8B, DHCR24, TNMD, ANK3, CCNK, RAD21, FABP7, MAD2L1, FOXM1

Column: 41598_2022_12610_MOESM2_ESM.xlsx-Supplementary_Table_S9-Unnamed_329
Caption: of patients in the BKT cohort are shown in Table 1 and Supplementary Table **S1**  Supplementary Tables
Genes (15): MAP3K20, ACER2, TAOK2, RGCC, FOSL1, MAX, DHFR, RAD51C, NOD2, ANKRD17, NLE1, PINX1, FANCA, WAPL, KAT2B

Column: 41598_2022_12610_MOESM2_ESM.xlsx-Supplementary_Table_S9-Unnamed_330
Caption: of patients in the BKT cohort are shown in Table 1 and Supplementary Table **S1**  Supplementary Tables
Genes (15): ATXN1L, MDM2, NAE1, CUL9, SETD2, PIN1, SEPTIN1, TAS1R2, NHERF1, ATR, ALDH3A1, SFRP1, RAD51B, PPP1CB, GIGYF2

Column: 41598_2022_12610_MOESM2_ESM.xlsx-Supplementary_Table_S9-Unnamed_331
Caption: of patients in the BKT cohort are shown in Table 1 and Supplementary Table **S1**  Supplementary Tables
Genes (15): POLDIP2, PKD1, PSMF1, MDM4, USP47, DLG1, CHMP4A, SFRP2, NCCRP1, RB1, HMGA2, PTK2B, CLASP2, CCNB1, POU4F1

Column: 41598_2022_12610_MOESM2_ESM.xlsx-Supplementary_Table_S9-Unnamed_332
Caption: of patients in the BKT cohort are shown in Table 1 and Supplementary Table **S1**  Supplementary Tables
Genes (15): TIPRL, PHOX2B, RBL1, MECP2, CALR, PRAMEF5, ATRX, MAD2L1BP, CEP192, DMRT1, BRD7, SRSF6, FAP, PKD2, POGZ

Column: 41598_2022_12610_MOESM2_ESM.xlsx-Supplementary_Table_S9-Unnamed_333
Caption: of patients in the BKT cohort are shown in Table 1 and Supplementary Table **S1**  Supplementary Tables
Genes (15): FBLN1, RBL2, PLAGL1, MDC1, HAUS2, MEN1, OR1A2, PRAMEF9, SHH, RACGAP1, GDPD5, BTG4, CCNF, DNA2, PHF8

Column: 41598_2022_12610_MOESM2_ESM.xlsx-Supplementary_Table_S9-Unnamed_334
Caption: of patients in the BKT cohort are shown in Table 1 and Supplementary Table **S1**  Supplementary Tables
Genes (15): RFWD3, WDR13, GSPT1, PRAMEF10, SMC5, NSUN2, SACK1D, DYNC1H1, PLK1, KNTC1, MIF, STOX1, GAS1, SENP2, TICRR

Column: 41598_2022_12610_MOESM2_ESM.xlsx-Supplementary_Table_S9-Unnamed_335
Caption: of patients in the BKT cohort are shown in Table 1 and Supplementary Table **S1**  Supplementary Tables
Genes (15): BCL11B, RTKN2, CDK1, TMOD3, MKI67, CCND1, PPP2R1A, DYNC1I2, SPDL1, CDT1, TMEM67, ANKLE2, PLRG1, IFNG, GAS2

Column: 41598_2022_12610_MOESM2_ESM.xlsx-Supplementary_Table_S9-Unnamed_336
Caption: of patients in the BKT cohort are shown in Table 1 and Supplementary Table **S1**  Supplementary Tables
Genes (15): SIX1, PPM1A, CNOT9, FCGR2B, NCAPH2, MED25, SEPTIN6, PSMD6, PML, DNM2, GAS6, BCL2, FOXO4, IGF1, PPP2R2A

Column: 41598_2022_12610_MOESM2_ESM.xlsx-Supplementary_Table_S9-Unnamed_337
Caption: of patients in the BKT cohort are shown in Table 1 and Supplementary Table **S1**  Supplementary Tables
Genes (14): DNMT3A, ANAPC2, MAGI2, FBXW7, MOS, BMP2, FKTN, ANLN, RDX, IGF1R, CDC7, PPM1G, FLNA, ZNF830

Column: 41598_2022_12610_MOESM2_ESM.xlsx-Supplementary_Table_S9-Unnamed_338
Caption: of patients in the BKT cohort are shown in Table 1 and Supplementary Table **S1**  Supplementary Tables
Genes (15): BMP4, RBPMS2, TIPIN, PPP3CA, SLFN11, FBXW5, MRE11, FBXL3, DRD2, VSTM2A, RFPL1, SEPTIN7, ABRAXAS2, CNOT7, CDC45

Column: 41598_2022_12610_MOESM2_ESM.xlsx-Supplementary_Table_S9-Unnamed_339
Caption: of patients in the BKT cohort are shown in Table 1 and Supplementary Table **S1**  Supplementary Tables
Genes (14): RINT1, LPIN1, DRD3, FER, NLE1, IGF2, GATA3, ZW10, FBXL8, GPSM2, PINX1, BMP5, CDC6, FZD9

Column: 41598_2022_12610_MOESM2_ESM.xlsx-Supplementary_Table_S9-Unnamed_340
Caption: of patients in the BKT cohort are shown in Table 1 and Supplementary Table **S1**  Supplementary Tables
Genes (13): GPR132, BUB3, SEPTIN8, CASP2, FES, AURKAIP1, ATRX, CDC20, ARID3A, IGFBP2, MIIP, BMP6, PIDD1

Column: 41598_2022_12610_MOESM2_ESM.xlsx-Supplementary_Table_S9-Unnamed_341
Caption: of patients in the BKT cohort are shown in Table 1 and Supplementary Table **S1**  Supplementary Tables
Genes (15): FGF1, IGFBP5, LAMTOR1, PPP6C, RPA4, GATA6, RPA2, INO80, AURKB, MSX1, BMPR1A, DUSP1, RHNO1, CDC25C, CEP68

Column: 41598_2022_12610_MOESM2_ESM.xlsx-Supplementary_Table_S9-Unnamed_342
Caption: of patients in the BKT cohort are shown in Table 1 and Supplementary Table **S1**  Supplementary Tables
Genes (15): USP47, FGF2, BTG4, RPL26, SLF1, MCM10, BMPR2, MSX2, PTTG1, DUSP3, RBX1, FBXO6, ANAPC4, FBXL7, CCN1

Column: 41598_2022_12610_MOESM2_ESM.xlsx-Supplementary_Table_S9-Unnamed_343
Caption: of patients in the BKT cohort are shown in Table 1 and Supplementary Table **S1**  Supplementary Tables
Genes (14): HAUS7, RBPJ, FBXO5, SNAI2, E2F1, PSME4, DONSON, CHMP4C, CCL2, DYRK3, ZWILCH, HAUS6, FGF3, MUC1

Column: 41598_2022_12610_MOESM2_ESM.xlsx-Supplementary_Table_S9-Unnamed_344
Caption: of patients in the BKT cohort are shown in Table 1 and Supplementary Table **S1**  Supplementary Tables
Genes (14): PPP1R10, RAB11FIP4, SMO, FBXO4, PRIM1, FGF4, E2F2, KLF4, RRS1, NOP53, BID, IHH, TRIM37, NDE1

Column: 41598_2022_12610_MOESM2_ESM.xlsx-Supplementary_Table_S9-Unnamed_345
Caption: of patients in the BKT cohort are shown in Table 1 and Supplementary Table **S1**  Supplementary Tables
Genes (13): RFWD3, CLSPN, PLCB1, E2F3, IL1B, CUL4B, SPDL1, ANXA1, FGF5, CNOT11, TRIP13, MYOG, NUPR1

Column: 41598_2022_12610_MOESM2_ESM.xlsx-Supplementary_Table_S9-Unnamed_346
Caption: of patients in the BKT cohort are shown in Table 1 and Supplementary Table **S1**  Supplementary Tables
Genes (14): HAUS4, PRIM2, E2F4, SOX2, PDS5A, CUL4A, IL2, PPP2R5B, BLM, KAT2A, NUBP1, HTT, CNOT8, FGF6

Column: 41598_2022_12610_MOESM2_ESM.xlsx-Supplementary_Table_S9-Unnamed_347
Caption: of patients in the BKT cohort are shown in Table 1 and Supplementary Table **S1**  Supplementary Tables
Genes (14): FGF7, TAOK2, SOX9, E2F5, NBN, PRKACA, IL2RA, HGF, CUL3, OPN1MW, MGA, ANAPC1, PIDD1, TIPIN

Column: 41598_2022_12610_MOESM2_ESM.xlsx-Supplementary_Table_S9-Unnamed_348
Caption: of patients in the BKT cohort are shown in Table 1 and Supplementary Table **S1**  Supplementary Tables
Genes (14): SOX11, HMMR, LATS2, E2F6, STRADB, PINX1, RPL23, PKIA, KLHL18, FASLG, PSRC1, ATM, FGF8, SIX3

Column: 41598_2022_12610_MOESM2_ESM.xlsx-Supplementary_Table_S9-Unnamed_349
Caption: of patients in the BKT cohort are shown in Table 1 and Supplementary Table **S1**  Supplementary Tables
Genes (14): AURKAIP1, E4F1, FBXW11, PSMF1, CAMK2N1, SKP1, FGF9, CEP72, FOXA1, DRG1, LSM10, IL3, SP1, AATF

Column: 41598_2022_12610_MOESM2_ESM.xlsx-Supplementary_Table_S9-Unnamed_350
Caption: of patients in the BKT cohort are shown in Table 1 and Supplementary Table **S1**  Supplementary Tables
Genes (14): DDRGK1, FGF10, ECT2, PHIP, UBR2, SPARC, HNRNPU, MACROH2A1, IL4, PKP4, HBP1, CDK5RAP2, NEK2, PRCC

Column: 41598_2022_12610_MOESM2_ESM.xlsx-Supplementary_Table_S9-Unnamed_351
Caption: of patients in the BKT cohort are shown in Table 1 and Supplementary Table **S1**  Supplementary Tables
Genes (14): CHORDC1, PRKAR2B, MAPK15, SMARCD3, CNOT11, CNOT12, USP47, NCAPD3, IL5, APC, BRCA2, EDN1, NEUROD1, BABAM2

Column: 41598_2022_12610_MOESM2_ESM.xlsx-Supplementary_Table_S9-Unnamed_352
Caption: of patients in the BKT cohort are shown in Table 1 and Supplementary Table **S1**  Supplementary Tables
Genes (14): CLASP1, NEUROG1, ZFP36L1, ZWILCH, CEP295, SOX4, FGFR1, CNPPD1, IL5RA, ESPL1, PRKAA1, RIOK2, HRAS, EDN3

Column: 41598_2022_12610_MOESM2_ESM.xlsx-Supplementary_Table_S9-Unnamed_353
Caption: of patients in the BKT cohort are shown in Table 1 and Supplementary Table **S1**  Supplementary Tables
Genes (14): IL6, SUN1, NFE2L1, FGFR3, CDC14B, BRCA1, CDK1, PCID2, PRMT2, STAT1, PRKAA2, SND1, PHC1, CEP192

Column: 41598_2022_12610_MOESM2_ESM.xlsx-Supplementary_Table_S9-Unnamed_354
Caption: of patients in the BKT cohort are shown in Table 1 and Supplementary Table **S1**  Supplementary Tables
Genes (14): CPAP, CDC14A, HAUS5, IL6R, PRMT1, CNOT2, PRKAB1, AGO4, PSMD6, PPP1R10, FGFR2, STAT3, ZFP36L1, MTBP

Column: 41598_2022_12610_MOESM2_ESM.xlsx-Supplementary_Table_S9-Unnamed_355
Caption: of patients in the BKT cohort are shown in Table 1 and Supplementary Table **S1**  Supplementary Tables
Genes (14): APEX1, ZFP36L2, CDK10, FGFR4, OBSL1, IL6ST, SEPTIN7, STAT5A, HAUS2, PRKAB2, EGF, PPP2R2D, CNOT3, KCNH5

Column: 41598_2022_12610_MOESM2_ESM.xlsx-Supplementary_Table_S9-Unnamed_356
Caption: of patients in the BKT cohort are shown in Table 1 and Supplementary Table **S1**  Supplementary Tables
Genes (14): VPS4A, KMT2E, HES1, AURKA, THOC5, CDC6, IL7, EGFR, THAP1, CNOT4, FGR, RRP8, PRKACA, STAT6

Column: 41598_2022_12610_MOESM2_ESM.xlsx-Supplementary_Table_S9-Unnamed_357
Caption: of patients in the BKT cohort are shown in Table 1 and Supplementary Table **S1**  Supplementary Tables
Genes (14): MAU2, IL7R, VEGFD, AHR, HSF1, CDC20, STK11, NPM1, CHMP2A, RFWD3, PRKACB, ADAM17, PRKDC, BECN1

Column: 41598_2022_12610_MOESM2_ESM.xlsx-Supplementary_Table_S9-Unnamed_358
Caption: of patients in the BKT cohort are shown in Table 1 and Supplementary Table **S1**  Supplementary Tables
Genes (14): RCC2, HSPA1A, NUMA1, NCAPH, ADAM17, IL9, CDC25C, EME2, PDCD4, CRADD, TAF1, PRKAG1, PPP2R1A, IKZF3

Column: 41598_2022_12610_MOESM2_ESM.xlsx-Supplementary_Table_S9-Unnamed_359
Caption: of patients in the BKT cohort are shown in Table 1 and Supplementary Table **S1**  Supplementary Tables
Genes (13): CTDNEP1, ATP2B4, HSPA1B, PIDD1, KLF9, RBX1, PRKAR1A, RAB11A, CXCR2, EIF4E, ATF5, TEX14, PRPF19

Column: 41598_2022_12610_MOESM2_ESM.xlsx-Supplementary_Table_S9-Unnamed_360
Caption: of patients in the BKT cohort are shown in Table 1 and Supplementary Table **S1**  Supplementary Tables
Genes (11): EIF4EBP1, SUSD2, PRCC, RYBP, AQP1, HSPA2, GLI1, CCNK, VASH1, CHFR, TBX1

Column: 41598_2022_12610_MOESM2_ESM.xlsx-Supplementary_Table_S9-Unnamed_361
Caption: of patients in the BKT cohort are shown in Table 1 and Supplementary Table **S1**  Supplementary Tables
Genes (13): BUB1, CBX5, EIF4G1, FOXG1, SMPD3, CDK5RAP2, WEE2, MEPCE, HNF1B, BIRC5, SGSM3, IL10, CDK5R1

Column: 41598_2022_12610_MOESM2_ESM.xlsx-Supplementary_Table_S9-Unnamed_362
Caption: of patients in the BKT cohort are shown in Table 1 and Supplementary Table **S1**  Supplementary Tables
Genes (13): BRD4, BUB1B, EIF4G2, SPHK1, IL11, KIFAP3, ODF2, BIN1, PRR11, TCF7L2, POLE4, HAUS7, HSP90AA1

Column: 41598_2022_12610_MOESM2_ESM.xlsx-Supplementary_Table_S9-Unnamed_363
Caption: of patients in the BKT cohort are shown in Table 1 and Supplementary Table **S1**  Supplementary Tables
Genes (13): AIF1, PCID2, CCNB1, CNOT11, SIRT2, IL11RA, ZFYVE26, TEK, HTRA2, HUS1, TERT, PSMA1, ORC1

Column: 41598_2022_12610_MOESM2_ESM.xlsx-Supplementary_Table_S9-Unnamed_364
Caption: of patients in the BKT cohort are shown in Table 1 and Supplementary Table **S1**  Supplementary Tables
Genes (13): KMT2E, PSMA2, GML, TFAP4, FOXF1, HYAL1, PRKACA, PHOX2B, IL12A, EML1, OVOL1, SUZ12, NR2F2

Column: 41598_2022_12610_MOESM2_ESM.xlsx-Supplementary_Table_S9-Unnamed_365
Caption: of patients in the BKT cohort are shown in Table 1 and Supplementary Table **S1**  Supplementary Tables
Genes (13): KLHDC8B, TFDP1, TRIM32, PKIA, PAFAH1B1, GNAI1, IL12B, ORC6, BRINP3, TGFA, CCND2, PSMA3, PRKDC

Column: 41598_2022_12610_MOESM2_ESM.xlsx-Supplementary_Table_S9-Unnamed_366
Caption: of patients in the BKT cohort are shown in Table 1 and Supplementary Table **S1**  Supplementary Tables
Genes (14): SFN, SMAD2, ID2, MAP2K1, IL12RB1, PSMA4, CDK5R2, SLF2, ORC3, EMD, TGFB1, TFDP2, CEP131, TAS2R13

Column: 41598_2022_12610_MOESM2_ESM.xlsx-Supplementary_Table_S9-Unnamed_367
Caption: of patients in the BKT cohort are shown in Table 1 and Supplementary Table **S1**  Supplementary Tables
Genes (14): MAP2K6, SPO11, CEP72, PPP2R3B, ID4, PSMA5, IL12RB2, TGFB2, FOXE3, CENPV, SMAD3, CCND3, TP53, PBX1

Column: 41598_2022_12610_MOESM2_ESM.xlsx-Supplementary_Table_S9-Unnamed_368
Caption: of patients in the BKT cohort are shown in Table 1 and Supplementary Table **S1**  Supplementary Tables
Genes (14): FOXJ1, RPS27L, FLCN, GPR3, DCDC1, IL13, NUP62, TPR, TEX14, INTS13, CCNE1, PSMA6, SMAD4, TGFBR1

Column: 41598_2022_12610_MOESM2_ESM.xlsx-Supplementary_Table_S9-Unnamed_369
Caption: of patients in the BKT cohort are shown in Table 1 and Supplementary Table **S1**  Supplementary Tables
Genes (14): PLD6, TGFBR3, MCIDAS, TTK, IL15, MYO16, PCM1, SMAD6, CHFR, FBXL22, PRNP, PPP1R15A, CCNT1, PSMA7

Column: 41598_2022_12610_MOESM2_ESM.xlsx-Supplementary_Table_S9-Unnamed_370
Caption: of patients in the BKT cohort are shown in Table 1 and Supplementary Table **S1**  Supplementary Tables
Genes (14): CDK5RAP2, KDM1A, SUSD2, TUBA4A, MLXIPL, CCNT2, CCL3L3, CENPX, PSMB1, TUBB8, IL18, MEIOC, TGM1, POLA2

Column: 41598_2022_12610_MOESM2_ESM.xlsx-Supplementary_Table_S9-Unnamed_371
Caption: of patients in the BKT cohort are shown in Table 1 and Supplementary Table **S1**  Supplementary Tables
Genes (14): THBS1, USP2, PROX1, TUBB2B, PRKAR2B, ILK, TUBG1, MCC, PDS5B, KIF4A, ENSA, GPER1, TCIM, SH3GLB1

Column: 41598_2022_12610_MOESM2_ESM.xlsx-Supplementary_Table_S9-Unnamed_372
Caption: of patients in the BKT cohort are shown in Table 1 and Supplementary Table **S1**  Supplementary Tables
Genes (14): RPRM, PSMB2, CNOT9, TUBB, SPDYA, UBE2D1, MDM4, CXCL10, NSMCE2, PCNA, PRKCA, THBS4, IGF1, FOXM1

Column: 41598_2022_12610_MOESM2_ESM.xlsx-Supplementary_Table_S9-Unnamed_373
Caption: of patients in the BKT cohort are shown in Table 1 and Supplementary Table **S1**  Supplementary Tables
Genes (14): CNOT6L, MEF2C, TLR4, PSMA1, EP300, IGF2, DYNC1LI1, ZNF609, FBXO43, INS, RIOK2, PSMB3, UBE2E1, AURKB

Column: 41598_2022_12610_MOESM2_ESM.xlsx-Supplementary_Table_S9-Unnamed_374
Caption: of patients in the BKT cohort are shown in Table 1 and Supplementary Table **S1**  Supplementary Tables
Genes (14): SKA2, NLRP2B, UBE2E2, WAPL, PSMA2, PCID2, PSMB4, MRNIP, MEIS1, EPB41, INSL4, CDC26, TNF, CCPG1

Column: 41598_2022_12610_MOESM2_ESM.xlsx-Supplementary_Table_S9-Unnamed_375
Caption: of patients in the BKT cohort are shown in Table 1 and Supplementary Table **S1**  Supplementary Tables
Genes (14): MEN1, PCNT, TNFAIP3, PSMA3, GEN1, INSM1, FOXO1, LIN9, EPB41L2, PSMB5, MTOR, CNOT8, CPAP, WEE1

Column: 41598_2022_12610_MOESM2_ESM.xlsx-Supplementary_Table_S9-Unnamed_376
Caption: of patients in the BKT cohort are shown in Table 1 and Supplementary Table **S1**  Supplementary Tables
Genes (14): GRK5, ABL1, KDM4C, C5AR1, PKN2, CHMP1A, APP, SENP5, PSMB6, PSMA4, WNT10B, INSR, ASCL2, RPL23

Column: 41598_2022_12610_MOESM2_ESM.xlsx-Supplementary_Table_S9-Unnamed_377
Caption: of patients in the BKT cohort are shown in Table 1 and Supplementary Table **S1**  Supplementary Tables
Genes (14): STXBP4, LAMTOR2, TWIST1, IK, AKR1B1, KMT2E, PSMB7, PSMA5, EPS8, FOXO4, KIF3B, NUSAP1, PDX1, XPC

Column: 41598_2022_12610_MOESM2_ESM.xlsx-Supplementary_Table_S9-Unnamed_378
Caption: of patients in the BKT cohort are shown in Table 1 and Supplementary Table **S1**  Supplementary Tables
Genes (14): GIT1, PSMB8, MNDA, HEPACAM2, FLNA, VDR, PSMA6, IRAK1, IL1A, CD28, XRCC3, PRKDC, RXFP3, ERCC1
